Source: Rummagene, which extracts columns of genes from supplementary tables. Genes are given as human symbols even where the study used another organism, and not in the table's order.

Genes (10): CENPA, CCNB2, PBK, CDC20, TPX2, CENPF, BIRC5, DLGAP5, HJURP, AURKA
Column: medi-104-e41707.nxml-Table_2-Rank_methods_in_cytoHubba; medi-104-e41707.nxml-Table_2-Unnamed_4

Genes (10): CENPA, PBK, AURKA, TPX2, HJURP, CENPF, BIRC5, DLGAP5, TACC3, CDC20
Column: medi-104-e41707.nxml-Table_2-Unnamed_2

Genes (11): RRM2, DEPDC1, HJURP, CDC20, TACC3, PBK, BIRC5, CENPF, AURKA, MCC, TPX2
Column: medi-104-e41707.nxml-Table_2-Unnamed_3

Paper: PMC11902958
